Source: Rummagene, which extracts columns of genes from supplementary tables. Genes are given as human symbols even where the study used another organism, and not in the table's order.

Genes (11): BBS9, C12orf57, C2, C3, C4A, C5, C6, C7, C9, PLAC8, SUPT20H
Column: mmc1.pdf-1-Unnamed_0

Paper: PMC11613943
